Paper: PMC12503850
Source: Rummagene, which extracts columns of genes from supplementary tables. Genes are given as human symbols even where the study used another organism, and not in the table's order.

Column: cro-2025-0018-0001-548014.nxml-Table_1-Marker
Genes (5): CA9, KRT7, MME, NR5A1, PAX8
